Paper: PMC5342359
Source: Rummagene, which extracts columns of genes from supplementary tables. Genes are given as human symbols even where the study used another organism, and not in the table's order.

Column: oncotarget-07-54515-s003.xls-raw_data_with_kinase_match_up-Gene_Symbol
Caption: MIB matrix and therefore levels of the kinase in treated fractions will be decreased (**Supplementary Table S2**)
Genes (567): TP53RK MAPK13 MAPK12 TSSK6 CDK4 GRK2 PRKDC DGKQ PCK2 SCYL1 UHMK1 EPHA1 TESK2 MINK1 MAP4K3 AKT3 STK25 PIP5K1A CDKL4 NEK7 MAP3K19 MAPK15 NME5 RIPK2 EPHB6 NME2 NEK11 FASTKD5 KALRN PKN1 CKMT2 MARK4 IRAK3 PGK1 PRKACB MAP4K2 CAMK1G DYRK2 ALPK2 MAP2K7 EPHB4 IP6K3 GUCY2C CSNK1G1 NLK CSNK2A1 TTBK1 CDK3 MAP3K8 MAP3K14 TBCK CKM PBK PRKCA LCK TXK PI4KA CDK19 CDK7 MAST4 BRD4 HIPK1 CDK1 AKT1 MAP3K13 ROR2 LRRK2 ATR MAP4K1 STK40 PRKCD PAK5 DAPK1 IRAK2 TK2 BMX LRRK1 AURKA LMTK2 IKBKB CLK1 PLK2 TSSK1B KDR DMPK NTRK2 TEK DYRK4 NUAK1 DAPK2 GRK5 SPEG OXSR1 EIF2AK2 PRAG1 COQ8A PAK2 MAPKAPK3 PAK4 BMPR1A FES BUB1B SIK2 RET MTOR PSKH2 COQ8B MAP2K5 MKNK1 MAPK14 OBSCN PIK3C2A BMPR2 PDK2 IKBKE CSNK2A3 SYK PPIP5K1 ALK PXK CDKL3 EPHA3 AKT2 MAP4K4 CHEK1 HIPK4 ACVR1B HIPK3 PRKCI MET ULK1 PIK3R4 DSTYK PDK1 KSR2 PLK1 TEC LMTK1 SIK3 STK17B EPHB1 CIT CHKB EPHB2 GSK3B HCK LMTK3 IGF1R TSSK2 PLK3 CSNK1E AURKC ACVR1C ALPK1 CLK3 NPR2 CLK4 NEK8 GRK3 NEK4 PFKL PRKD1 RPS6KA6 PKM EIF2AK1 CAMK1 HK2 ITK SGK2 MARK2 KHK NME6 BRD2 AXL NTRK1 ARAF FGFR3 PIP5K1C TSSK3 MAP3K9 MASTL SNRK NRK MAP3K15 JAK1 CDK16 PIKFYVE CSNK2A2 PRKCZ FLT3 INSRR TSSK4 CSF1R CSNK1A1L PRKAA2 NME4 CSNK1G2 PDIK1L EPHB3 SCYL2 STK16 CAMK4 MARK1 NIM1K CDC42BPB TRIM24 STK32C SBK2 BMPR1B VRK2 PRKCH SBK1 NEK2 JAK2 DCLK1 CAMK2A MAP4K5 CAMKV PI4K2B MAPK1 SCYL3 MLKL ULK2 ILK STYK1 MAPK3 PRKCG AK2 ERBB2 PIK3CG FER LIMK1 STK33 PDGFRB PDK3 SGK1 MELK RIOK2 CAMKK2 MAP3K3 MATK ROCK2 PDK4 PRKG1 RIOK3 MYLK PNCK IPMK CSK WEE2 ZAP70 TRIB2 PGK2 MAPK4 PIK3C3 AK1 TAOK2 DYRK1B SRPK1 MAP2K3 RPS6KB2 HYKK ANKK1 NEK6 PIP4K2C PRKCB CDKL1 IRAK4 CDC42BPG IRAK1 CDK8 MAPK6 ROS1 PKMYT1 STK11 GRK1 MAP3K10 BTK PIK3CB MAK BRSK1 PKDCC ROCK1 HIPK2 CDK13 CDK20 CDK9 WNK2 PHKG1 TYRO3 MYO3B MUSK NPR1 CDK11A AAK1 ALPK3 PRKG2 TNNI3K TIE1 TAOK3 GRK4 TRIM28 PTK7 PAN3 GUCY2D MAPKAPK2 DDR1 TYK2 SBK3 RNASEL SRMS CDK17 RYK CHUK FN3KRP MYLK2 PIM3 PIP4K2A TNIK PAK3 TTBK2 RPS6KA5 PRKD3 PIM1 MAPK8 FLT4 MERTK FGFR1 BMP2K TLK2 EGFR FN3K PFKM RPS6KA4 PIP5K1B BLK TGFBR1 STK3 DCK CHKA MAP3K12 ACVR1 PASK STK39 MAST1 EPHA10 LTK FYN STK17A ADCK5 CAMK2G SGK3 INSR IP6K2 NEK3 WEE1 NEK1 LATS2 TGFBR2 PIM2 DCLK3 EPHA5 CASK CDK2 MOS ADK PAK6 RPS6KA1 TRIB1 AURKB TLK1 DCLK2 SMG1 MAPKAPK5 TNK1 WNK1 DAPK3 STK31 NEK5 EPHA2 TNK2 NEK9 RPS6KA2 CDK15 ERBB4 MOK FLT1 MAPK11 PIP4K2B MAST3 PRKD2 GRK6 HK1 TRIB3 ADCK2 PRKCE DYRK3 NEK10 HASPIN CDK14 HUNK IP6K1 PRKX MAP3K6 ATM RPS6KB1 PRP4K TTN VRK1 KSR1 ACVRL1 EIF2AK3 TTK CDK10 PHKG2 NTRK3 MAPK10 TRIO MAP3K1 CSNK1G3 KIT PRKAA1 CSNK1A1 YES1 CLK2 NRBP2 SRPK2 LYN MAP2K2 RPS6KC1 ABL2 MARK3 MKNK2 PRKCQ MAP3K11 CAMK1D PDPK1 FGR EEF2K STK35 DDR2 FCSK CAMK2D PEAK1 TAOK1 PRKACG BRSK2 MYLK3 MAP2K6 DYRK1A RIOK1 SRPK3 TRPM6 MAP3K7 EPHA8 ERBB3 PAK1 CDC7 BCKDK GSK3A PTK2B NME7 TEX14 EPHA6 FGFR2 CDKL5 ULK4 PSKH1 WNK4 EPHA4 CILK1 STK4 PINK1 SIK1 PDGFRA MAP3K5 PFKP MYLK4 ERN1 GRK7 PIK3CA MAPK9 STK36 VRK3 SRC MAP2K1 CSNK1D WNK3 WHR1 RSKR CDK6 ABL1 MAP3K2 ACVR2B MAPK7 PKN3 EIF2AK4 BUB1 PPIP5K2 ERN2 RIPK4 LATS1 ROR1 CAMK2B STRADA STK32B NRBP1 RPS6KA3 MAST2 EPHA7 ACVR2A CDK5 PKN2 PLK5 PLK4 CDK18 PTK6 STRADB CDK11B STK38L RPS6KL1 STK32A MAP3K20 AGK BRD3 TESK1 RIPK1 MAP3K21 BRAF LIMK2 MYO3A CDC42BPA PIK3CD FASTK JAK3 PDXK NUAK2 MAP2K4 STK24 CDK12 RAF1 PRKACA TRPM7 CDKL2 POMK ADCK1 FRK GAK AMHR2 STK26 FGFR4 MAP3K4 PTK2 GALK1 NME3 MST1R GUCY2F STK38 GK ULK3 CHEK2 TBK1 NME1 CAMKK1 STK10 RIPK3 SLK

Column: oncotarget-07-54515-s003.xls-raw_data_with_kinase_match_up-Uniprot_Kinase_Name
Caption: MIB matrix and therefore levels of the kinase in treated fractions will be decreased (**Supplementary Table S2**)
Genes (391): GSK3A IRAK1 TRIB3 TTK DYRK3 RIOK3 TLK2 ADCK2 ADCK1 LRRK2 NRK WNK1 GRK6 SIK2 AMHR2 RIPK3 SRPK3 ALPK3 CDK10 ADCK5 STK24 SRPK2 IP6K2 BRD2 ITGAM LIMK1 MAST2 NEK5 LATS2 TIE1 ERBB4 HIPK4 MINK1 VRK2 ROR2 CLK4 PTK6 CDK17 PRKDC BRD3 EPHA7 AGK STK25 DAPK3 CDK12 ERN1 MOS MLKL ALPK2 PLK2 TRIB1 ULK3 ULK4 LTK NPR1 DYRK2 CHEK1 TAOK1 RIOK2 CDK9 PI4KA JAK2 LMTK2 HK2 STK31 MAST3 MARK1 STK3 TP53RK NEK6 EPHB1 MTOR NUAK2 ALPK1 MAST4 CAMKV MST1R RIOK1 BMP2K PAN3 AKT3 LMTK1 NIM1K EPHB6 LATS1 CDK4 GAK CSF1R SBK2 VRK3 BMX AURKA OBSCN AURKC TBCK HIPK1 MAPK3 CDKL2 TRPM7 GSK3B KSR1 FN3K HCK CHUK GRK5 FGFR3 HK1 STK38 KHK FRK NEK2 DCLK1 AXL CDK14 EPHA8 CDKL3 AURKB CDC42BPG ACVR1 PPIP5K1 TEC CDK20 AAK1 SCYL3 MOK ATR TEK ALK HYKK CDKL5 ABL2 DMPK STK36 TNIK PKDCC EPHA3 WHR1 TSSK2 PGK2 IRAK4 BRAF SCYL2 PAK2 EPHA1 CDK18 EPHA6 WNK2 SNRK IKBKB RAF1 PAK6 RET NEK9 GUCY2F MYLK3 STK33 PDK4 EPHB2 SBK1 NEK7 NEK4 PIM1 RIPK4 IKBKE BUB1B CDK2 MUSK IRAK3 SRMS IGF1R MATK PRKX MET DAPK1 DDR2 EGFR ERN2 NME2 CDC42BPB MELK CDC42BPA RIPK2 WNK4 LMTK3 CDK13 CILK1 PKN1 EPHA2 PHKG2 FGR PEAK1 ROR1 PAK1 NEK11 INSRR AKT1 MARK4 MYO3A PAK3 SPEG NTRK2 CDK19 MERTK DDR1 GRK4 ULK2 BTK CDK16 MYLK ILK NEK3 LYN EPHB4 TXK CDK1 WEE2 IRAK2 HIPK3 CHKB PIM3 DCK ERBB2 MAST1 IP6K3 WNK3 PDPK1 MYLK2 SCYL1 MAK CHKA MASTL LCK OXSR1 CDKL1 NRBP2 PDK1 GUCY2D CDK3 TNK2 SLC12A7 FGFR1 PGK1 ITGAL SGK2 KSR2 STK16 BRD4 ARAF PTK7 STK40 TRIB2 LRRK1 EPHB3 FER TTBK1 HUNK RIPK1 PTK2 TLK1 STK4 PDK3 BUB1 COQ8B MYO3B CSK MKNK1 TAOK2 TRIM24 FASTK TAOK3 ITK CDK15 ROCK1 FLT3 SLK SGK1 RYK CDC7 STK10 MKNK2 FCSK MAP3K20 PTK2B HIPK2 VRK1 TYRO3 NUAK1 JAK1 NTRK1 MARK3 NME1 EPHA5 ABL1 TRIM28 STK35 CDK5 CDKL4 KIT CLK3 UHMK1 TSSK3 MYLK4 NPR2 BLK ERBB3 NTRK3 PLK4 DCLK2 TSSK4 CLK1 BMPR2 KALRN PAK5 PINK1 IPMK LIMK2 NRBP1 PBK ROCK2 SRC TESK2 DCLK3 DYRK4 PKN2 NEK10 GRK7 ZAP70 NLK TTBK2 STK26 TNK1 BRSK2 PASK PIM2 COQ8A SMG1 PKN3 TESK1 ATM SGK3 STK39 TYK2 JAK3 TEX14 PLK1 STK11 PAK4 NEK8 DAPK2 CHEK2 ULK1 GUCY2C DGKQ IP6K1 PXK PDK2 PPIP5K2 PLK5 TRPM6 EPHA4 INSR TSSK1B TBK1 WEE1 CDK7 ADK MAPK1 ROS1 CDK6 PDXK TRIO FGFR4 AKT2 FES ANKK1 PHKG1 FYN GALK1 STYK1 PLK3 MARK2 BRSK1 NEK1 SIK1 TSSK6 SIK3 NME7 SRPK1 CLK2 FGFR2 CDK8

Column: oncotarget-07-54515-s003.xls-raw_data_with_kinase_match_up-Gene_names
Caption: MIB matrix and therefore levels of the kinase in treated fractions will be decreased (**Supplementary Table S2**)
Genes (1188): RPS6KA4 TLK2 CCNK EIF3A USP5 ALDH2 DOP1A PRKAR1A VDAC2 PRKCSH COPG1 COG1 RPS9 NRBF2 FLG2 SRP72 VCP RELA AGL H1-5 PRKAR2B TACC1 SURF4 DR1 RPL27 EPHB3 ADK LUC7L OSBPL6 RTTN PTMA RPS6KA3 NEK4 RPL13 DDHD2 GMNN CAMK2D AK2 DMXL1 CLPSL2 PI4K2B SIK1 ATP2A2 TUBB2A IPO5 LTN1 PSMB7 RB1CC1 DYRK1A PPAT FBL RPS6KA6 MAST4 RPL11 H4C1 SGPL1 YWHAZ OGN BECN1 PARVA AAK1 AVIL MAPK6 NCKAP5L MYO10 SLC25A4 ACVR1 CDK4 RPS6KA1 AHNAK PDS5B MED7 ULK2 NMRAL1 PRUNE2 FER ARF5 COG4 VIM IRAK4 DNAJB11 ADGRG4 ERGIC1 GPI MYLK ATP6V1H CEP152 CELSR1 UVRAG TRIP11 MAPK14 MYBPC1 DYNLL2 HEBP1 ATR COPG2 CIP2A METTL4 TUBB6 KRT77 ALDOA CIAO2B GMCL1 PASD1 NOD2 FLNC PELP1 JAKMIP1 CCT2 RPL35 DCAF7 PUF60 STOML2 PARVB CAMK2G ZNF646 ESCO2 MAPK10 ZNF326 ATM PPP4R3B PSMD2 SYNCRIP DNAH17 EIF3F RPS6KB1 GBP2 RABEP1 PRKAG2 ABL2 PLK2 AIMP1 DOCK10 CLPTM1L SLC30A1 ZC3H4 WDR81 RPL19 DSP PLK1 AP2B1 RPS3 WASHC5 PAICS SMC2 CLINT1 ERH CASP14 CAMKK2 KIF7 HSPG2 XPO7 SRP68 EPHA2 FRYL RUVBL1 CLK2 RPL27A DDX55 EXOC6B MELK RPL31 STT3A KRT19 DCTPP1 DYNC1I2 KRT2 WWC2 NUAK1 MNS1 GEMIN5 DNAJA1 CSNK1A1 RNF215 RPL18 RSU1 HBZ SIK2 PPP1R13L MAPK15 MIF CDC37 TNPO1 KRT6C NF1 GLMN PIP4K2B COL8A1 PCBP1 LMAN1 GNL1 ANO10 SLK RPS2 LYST ALG1L2 CCDC88C PHKA2 SEC61A1 CIT MARK3 CCT6A RPL4 COG5 CDC16 FILIP1L EGFR SYK RPS15 LIMK1 ACAD11 ACTG1 AARS1 BMPR1A CLTA PSMB1 ALB HUWE1 APOB NLK SRSF1 TUBB PPP4R3A SACK1H BRD3 PDIA4 FLNA U2AF1 UACA USP7 PPP1CA MARCKS FUS CAB39 CHCHD3 PRKD3 CAND1 ANKRD35 IRAK1 DUSP10 SACK1G EXOSC4 TNPO2 RCN3 VAC14 RPS25 MARK2 CCT3 SMARCD2 WDFY3 ACTBL2 MYH8 ADRM1 HNRNPR ARL1 EDC4 TARS1 CCT4 CDC42BPB ELMO2 PABPC1 NUAK2 HNRNPA3 ORC1 GPR179 MAP3K4 NAGLU LIFR YWHAB EIF3K TNPO3 PAK4 NACA MYEOV IKBKE RPS6KA5 HCK EIF2S2 PRKAB1 FLT1 KRT14 ZNF346 ALDH1A1 MAP3K20 ASPSCR1 PRPF4 ELOC S100A9 PKN1 PHGDH TEX2 CAPRIN1 HNRNPA2B1 CCNA2 CAD EPHA7 HDLBP SAMM50 RACK1 UBR4 STMN2 PDIA3 XPO4 EXOC1 CHURC1-FNTB C2CD5 CIAO1 DCTN4 VTN EIF3M TAF6 RGP1 EIF4G1 RPS3A ULK3 HSPBP1 RBM39 SEC16A STK4 NUP93 IGF1R RPL28 PRKCQ TUBAL3 AKAP7 SEC61B MAPK1 CAMK2A RPL34 PSMA5 NUDT14 HSP90AA1 PIP4K2A FCMR TUBB2B MRPL14 LAMB1 GBF1 CDK20 MYH10 PSMA6 LUC7L2 MPRIP PSMA3 RPL7A MROH1 CHUK DNAH12 NEK9 KSR1 OXSR1 DOP1B EIF2S1 YES1 NPM1 MYLK2 LSM14A MAP3K11 H6PD ENAH CDK9 GCC2 LPO SPTAN1 CFL1 MAPK7 BTAF1 VPS53 TRAF7 CDK1 MAST3 VPS16 RPS21 EXOC5 CDKL5 RTCB ALG11 PSMD11 CTTN GALC BZW1 CSNK1G3 CCT8 INTS12 PIKFYVE PSMC1 MVP PGD WDR44 TBC1D22A EPHB2 VRTN ELOB HSPA4 PPP6R3 CCNC EIF4E2 NUP155 NUCLEOLIN PRKG1 ABL1 EXOC2 DOCK3 MON2 PLCG2 GTF3C2 KRT4 SMG8 CANX PBX1 FBLL1 FLT4 GOLGA5 LMNA PIK3R2 MFN1 TMEM168 PDGFRA SPTBN1 HNRNPK CDK6 TLK1 CNOT1 ERLIN2 CCNB1 PDE6D FAM91A1 SYNE1 TGFBR1 MAP3K3 ZSWIM8 RPS13 PTK2 VPS52 PDXK INTS4 PLEC RPL6 MAP4K4 CYP2E1 CKAP4 SLC25A3 IPO8 RASSF1 NSD1 PGAP6 COPB1 PFN1 NDUFAF6 SF3B2 RAI14 PHKB RPL10A TBCD RPL22 RPL21 ARAF GREM1 RPS24 HSPA8 DDR2 DYM CCDC154 CLUH CCNH RASSF5 ROCK2 RPS20 CNOT8 PPP4R2 TAOK3 RBM43 GSTP1 CTPS1 CDKL2 PHKA1 CDK17 AKAP13 KPNB1 ACLY STRAP HSP90B1 FIBP IDH1 TRIOBP KTN1 PPP4C PDCD6IP CTNNAL1 RICTOR BAX ACTN1 TNIK DNAJA2 FAAH XPO6 ZWILCH FNIP2 PDGFRB VPS33A SGK1 HSPD1 IKBKG CAMK1 EPHA1 PSMC4 RPL7 LURAP1L BRSK1 PHKG2 FLOT1 OSGEP ZW10 RPS18 ARHGAP17 MAP2K1 CHKB RIPK2 ARHGEF2 ABCA13 STRN3 HAT1 TMTC2 NLRP14 KATNAL2 DNASE1L3 IPO4 ENTPD4 COQ8B CHEK2 ENO1 STK3 RASSF2 HRNR LDB1 CSK MINK1 STK16 SMN1 MTOR HSPA1A CAT CNOT3 HYKK SEC13 PEX6 ELP3 ANKRD17 PGRMC2 PLEKHA1 RAF1 AGAP3 SRRM2 SHF RUVBL2 ACVR2A RPL35A HSPA1L LGALS1 HSP90AB1 DCTN2 MOB2 PSMC2 OTULINL EXOC3 SRPK1 RIPK3 LUC7L3 PTGES3 MAPDA THAP12 RPL36 IKBKB AKAP11 TWF1 PGBD5 CDK10 EIF3D TAOK2 RPS5 AFP CSNK2A3 THBS1 TUBGCP3 RPS8 USO1 CYP2C8 SAP18 WBP4 AURKB PHF5A GOLIM4 MAP3K2 PCNA MAP3K6 DENND1C WNK1 COG7 YWHAG OPA1 EEF1B2 NEK7 MAP2K6 CAVIN1 BST2 RPS27L PCK2 MSH6 YWHAE CPOX USP24 HINT1 SNRPF SRC AHCY RPL3 CDC5L CDC42 CYB5R3 ARL2 ILK MAPK3 VCL CDK12 FBF1 KRT5 CSNK1G1 PKM FILIP1 ACTR1A PRR12 MED17 LRPPRC HNRNPAB RPL13A ESYT2 C4orf36 RPL23 TRPV3 PIK3CA PLK3 SERPINH1 USP33 AZI2 MAP4K2 SRPK2 SPTA1 CDC42BPA INF2 KRT10 PRKAA1 CALCOCO1 HSD17B4 NOP58 PDE4D CNST CKM ANAPC5 YBX3 ATG14 PIK3C3 CCNI SQOR ERLIN1 PSMA4 AKT2 TAOK1 LAMA4 TRIM26 MNAT1 MTAP KRT16 RPL12 HHIP RANGAP1 PPP2R1A EPRS1 COG6 MYH9 PHB1 FRK RUFY3 HSPA9 TBC1D9B SPOCK3 CAPZB RAB18 BTF3 IPO9 USP34 RAN GSK3A CALU EPHB4 PSMD1 PLA2G6 MAPK9 UBAP2 MGA LUZP1 ERCC2 GATB HIP1R ITPR2 CSNK1D PRKD1 EIPR1 PHB2 TET1 PSMC6 CEP170 MAP3K15 INCENP ECE1 UNC119B SNRPD1 RPL8 GEMIN8 CSNK2A2 MAP3K12 ZNF682 BAG2 CDSN KNTC1 MED14 CFAP92 TBC1D15 ERN1 EPB41L2 SBK1 DYNC1H1 STK11 RUFY1 RPS27 SNRNP70 INSR CPEB4 GSK3B BMP2K MAP2K2 GANAB PIK3R1 JUP MAP3K1 C2CD4A TESK2 MRPL42 KIF15 PPP2R5A EMC3 DRC11L COPA PCBP2 BCKDK ZNF573 BMPR2 RPS14 MARK4 PDE4DIP HNRNPM PABPC4L ZHX1 DDB1 USP10 INTS7 MAPKAP1 LRRK2 EIF3I PTK2B CUL2 RFC3 TSPOAP1 NKAP CHEK1 RASD1 P4HB EIF2AK4 SUCLG2 RSBN1L WDR43 MAT2A EXOC8 SETD5 PKN2 TBC1D8B GIGYF2 TCP1 PRKAA2 SHTN1 PSMC3 ZNF93 STK38 MAP2K5 RPS4X TANK MED12 SPAG9 ACVR1B CDCA2 RPL10 EVI5 PIK3C2A TPI1 CDIPT JARID2 CDK3 CLTC CAMKK1 CRKL XPO5 CDK13 GAPVD1 BRAF MED1 AKR1B1 LARS1 STAT3 ZFP30 P4HA2 RPL17 DECR2 DOCK1 CD276 ARFGEF1 TUBA8 SLC30A10 RPS11 HSPA5 PPFIBP1 PDXDC1 RAB3GAP1 CAMK1D MED23 ADAMTS6 HOXB13 CLK3 ANXA13 RPL15 STK25 DAGLB PRDX4 PSMB5 SNX9 DYNC1LI2 CLTB RPL18A CNBD2 MAGED1 OR5M8 HTT DSG1 MAP4 CHMP4B HDAC10 GAPDH DCK HEXIM1 STK10 CNOT12 MAP2K3 VPS41 IMMT LATS2 ICE1 FAM133B PRKACG ARF4 PRKDC CSNK1G2 AURKA EXOC4 TIA1 DSTYK IPO11 TTN TUBGCP4 MAP4K3 ACTN4 SGK3 RIOK2 YWHAH IARS1 GCN1 BRD7 KRT12 UBE3C MYH14 CCNT2 AXL DYNLL1 FSTL4 PSMB4 HSPA2 CDK16 CAPNS1 ATP5F1A MLST8 RPS16 TTC14 ANAPC1 C15orf40 CCT7 CYP51A1 ZNF470 TPM1 SLC44A5 RPLP2 PACSIN2 NCAPD2 MAP1B LILRA4 EIF3J TAF15 ANKRD28 ARFGEF2 LIMK2 RPL30 RPS6 NUP205 CDK18 EIF5B MDN1 RBBP8NL LIPT2 ZFP57 VARS1 COG2 RPS15A ZNF83 RCN1 LRRC40 IPO13 EIF3E ALYREF PRKAR2A TUBA4A KRT9 MYH11 CDK14 PRKAG1 PDE10A CDKL4 HSPE1 WEE1 STK24 FARP1 BRD4 CAB39L CDK2 TPRKB VPS26A ACVRL1 OSBPL3 GSN IFNAR1 TP53RK CSNK1E CDK5 VPS18 NME4 PPIP5K2 TUBA1B P4HA1 FASN SAR1A ADA2 DRC9 RASGRF1 KRT6A EEF1D TBC1D22B NUDT5 EWSR1 PSMD3 JAK1 CNOT9 MAPK11 MAPK8 HACD3 DYNLT4 FYN FGFR1 ANXA1 NAP1L1 LYN SPARC IPO7 GEMIN2 CALML5 CSNK2A1 RPL5 AKAP9 SET CNOT7 CHKA DYNC2H1 MAP1A CDK19 ACTB PARN MSN CENPE CDK8 CCNB2 IPMK MYL6 PASK SCYL1 LIMS1 RNF213 TPR NEDD9 EML5 RPS6KA2 ATP5F1B MAPKAPK5 PALM2AKAP2 DYRK1B PSMC5 EIF3L HIPK1 PLK4 DNAJC6 PRKD2 SART3 CNOT2 HOOK2 VDAC3 RPL24 NOP56 CTSD ABLIM3 XPO1 TESK1 TMEM43 COG8 TSC1 INVS ITGBL1 COL1A1 DNAJB6 TLN1 PDCD10 RPTOR TPM3 AP3B1 MET BIRC6 EXOC6 U2AF2 TEC TBK1 ZFYVE26 KIF11 PACSIN1 PRDX1 RIPOR1 TAB1 PI4KA PDCD6 HNRNPU KANK2 AEBP1 CSE1L SSB MAP3K5 ZNF385D CCDC9B BAG6 RPL14 PIK3R4 GAK HOOK3 TNK2 HSF2 RCN2 CCND1 DDX5 SAV1 CNTRL HAUS8 UTS2 FLNB EEFSEC MORC2 EEF2 TXLNA COG3 GPR143 PCOLCE PPP2R2A KIAA1217 SMS UBAP2L ZRANB2 ANP32E YBX1 CILK1 EXOC7 NEK1 WWC1 MAST2 RPN1 AIFM2 STRADA PDE7A PKMYT1 TXN KRT6B MMS19 PRKACA CDK7 STK38L ABR KRT78 NGEF VDAC1 CCNB3 PPP2R1B FAM120A ANP32B SKP1 MAP4K5 LATS1 EFTUD2 RPL23A DCD DDX20 BUB3 ROCK1 VPS51 DIAPH3 DCAF8 ABCC6 AKT1 FN3KRP RARS1 PRKG2 RPS19 KCMF1 PPIA ARCN1 EIF3G TTK SRSF7 PSMD14 TRRAP TGFBR2 STK35 SUB1 KRT17 MAP2K4 DYNC1LI1 RPS23 PIP5K1B EIF3B PIP4K2C DMPK ABCD3 ULK1 APRT FAR1 CHTOP PSMD7 PRKCA DPH5 LDHA PRKAB2 CALR IQGAP1 YWHAQ MED15 SACS KRT1 PEBP1 PPP1R12A RBBP8 SEC14L1 FIG4 DSC1 XPOT ZFYVE19 NTPCR PRKACB NONO EEF1G DYRK2 RELCH

Column: oncotarget-07-54515-s003.xls-raw_data_with_kinase_match_up-Kinase; oncotarget-07-54515-s003.xls-Kinase_all_duplicates_removed-Kinase; oncotarget-07-54515-s003.xls-Kinase_and_intensity-Kinase; oncotarget-07-54515-s003.xls-kinase_and_LFQ_Time_courses-Kinase; oncotarget-07-54515-s003.xls-Combined-Kinase
Caption: MIB matrix and therefore levels of the kinase in treated fractions will be decreased (**Supplementary Table S2**)
Genes (168): STK16 STK25 CDKL2 CDK12 CHEK1 ACVR1 SBK1 NEK4 TNIK BRSK1 ATR ILK MARK3 MARK2 TBK1 EPHA2 EPHA7 HIPK1 TESK2 IRAK1 CDK18 NEK1 CDKL5 DYRK2 AXL TAOK3 WNK1 CDK19 CDK14 DDR2 MAP3K20 FGFR1 WEE1 CDK5 RAF1 TESK1 CDK1 AURKB CHUK CILK1 STK3 LIMK1 RIOK2 PLK1 ROCK2 NUAK1 MINK1 MYLK STK35 CHKB IKBKE HCK NLK CDK7 MET LRRK2 PTK2 PRKDC AKT2 SGK1 ABL2 EPHB4 BRD4 ULK2 SRC MYLK2 NUAK2 SCYL1 GSK3A TAOK2 PTK2B GSK3B PKN1 MARK4 BMPR2 PI4KA BRD3 CDK8 MELK BRAF TNK2 FRK LYN TP53RK CDK2 TAOK1 LATS2 EPHB3 SRPK1 CDK13 STK38 SGK3 PPIP5K2 RIPK3 CDC42BPA COQ8B CDC42BPB PLK4 MAST2 TLK2 STK24 ATM KSR1 CLK3 CDK16 MTOR CDK10 PLK2 CDK20 FER ULK1 NEK9 JAK1 STK11 NEK7 ABL1 MAST4 PASK IKBKB PAK4 ROCK1 IGF1R TEC LIMK2 MAST3 CLK2 CHEK2 GAK PKN2 CDK9 AKT1 OXSR1 CDK17 PDXK PLK3 FYN AAK1 EPHA1 STK4 STK10 TTK TLK1 BMP2K SIK2 CDK3 IRAK4 DMPK CHKA CSK ADK AURKA EPHB2 CDK6 ARAF SIK1 EGFR ERN1 PHKG2 IPMK CDK4 CDKL4 LATS1 SRPK2 DCK RIPK2 INSR SLK ULK3

Column: oncotarget-07-54515-s003.xls-Kinase_all_duplicates_removed-Gene_names; oncotarget-07-54515-s003.xls-Kinase_and_intensity-Gene_names; oncotarget-07-54515-s003.xls-kinase_and_LFQ_Time_courses-Gene_names
Caption: MIB matrix and therefore levels of the kinase in treated fractions will be decreased (**Supplementary Table S2**)
Genes (271): PIP4K2C PPIP5K2 CDK4 DMPK AURKA MAP3K20 MTOR CAMKK2 PLK2 TAOK3 CDK12 PTK2 MAST2 KSR1 CSNK2A1 STK16 TTN STK4 RPS6KA6 ATM MAPKAPK5 ABL2 IGF1R MAP2K1 MAPK11 SIK1 CHKA CDKL5 STK11 PDGFRA PDXK BCKDK PRKD1 CDC42BPB CSNK1G1 CDK8 PAK4 FGFR1 PRKCQ AAK1 JAK1 MAPK8 EPHB2 PI4KA RIPK2 PHKG2 CDK20 CDK14 STK35 MAP3K3 CSNK1E MAP4K4 MAP3K15 PRKD2 MINK1 STK10 MAPK7 RIPK3 CLK2 SYK MAP3K1 TAOK2 DCK MAP3K5 DYRK1A NEK9 MYLK PRKD3 PRKCA EPHA2 STK38L PIK3R4 CAMK2D NME4 TBK1 PRKACA ACVR1B PKN1 PIK3C3 PIK3CA CLK3 CAMK2A LIMK1 MAP2K6 IRAK1 IKBKE PIP5K1B PRKACB MARK4 MAPK6 YES1 SCYL1 LYN GSK3B CDK18 AKT2 PLK1 ULK1 FER ATR LIMK2 ULK3 MAP3K2 RPS6KA4 PLK3 EIF2AK4 MAPK15 PRKACG RPS6KA3 CDK1 CDK16 RAF1 HIPK1 CDK17 MARK3 PKN2 HCK RPS6KA1 CIT MAPK1 SRC PI4K2B STK24 BMPR1A MAP4K5 WNK1 CDC42BPA CSNK2A3 SRPK2 CAMK1D CSNK1A1 PRKG1 DDR2 PCK2 RPS6KB1 TEC ULK2 CHKB MARK2 SGK3 MAP2K4 PRKAA2 CSNK2A2 MAPK14 PRKDC NEK4 PIP4K2B PDGFRB OXSR1 STK3 PKMYT1 LATS1 CDK9 MAP4K3 MAP3K4 MET NLK PLK4 EPHB4 TTK NUAK1 ARAF TNK2 GSK3A PIP4K2A MAP2K5 MAST3 SBK1 TESK2 FYN TESK1 WEE1 INSR IKBKB EGFR CDK2 CDKL4 NEK1 CILK1 CAMK2G MAPK9 BRD4 CSNK1G3 BMP2K CSNK1D RPS6KA2 CDK6 TGFBR1 CKM LATS2 PRKG2 ADK FLT1 TLK2 MAP2K3 CAMK1 PKM MYLK2 EPHA7 AURKB CSK IPMK BRD3 CHUK PIK3C2A CDK13 SLK SRPK1 ACVRL1 MELK ACVR1 FN3KRP AK2 IRAK4 GAK NEK7 ACVR2A CDK5 ERN1 CHEK2 CHEK1 FLT4 PTK2B SGK1 STK25 MAP3K11 TNIK PASK PRKAA1 ILK CDK3 STK38 STRADA CDKL2 MAP2K2 EPHA1 DYRK2 CAMKK1 MAST4 CSNK1G2 NUAK2 COQ8B LRRK2 BMPR2 ROCK1 BRSK1 TGFBR2 AKT1 CDK10 TAOK1 EPHB3 TLK1 MAPK3 MAP3K12 DSTYK SIK2 BRAF ROCK2 DYRK1B CDK7 FRK RPS6KA5 PIKFYVE RIOK2 MAP4K2 MAP3K6 MAPK10 AXL CDK19 ABL1 TP53RK

Column: oncotarget-07-54515-s002.xls-Kissil_Exp_17_11_IPA_annotation-Human_Gene_Symbol
Caption: and Ros-1 do not appear to be expressed in SC4 cells (Figure 3A and **Supplementary Table S1**)
Genes (704): STK32B ROR1 GALK1 PRKAA2 CDC7 PKN3 TRIB2 PRKCH PIM2 PLK3 TWF1 AK5 PDK4 EFNA3 LTK MAP2K5 DAPK1 STC1 PRKCE PFKFB2 CIB2 PIP4K2A AKT2 DOLK DCLK1 NEK4 TSSK1B MAP3K12 BMPR1A NRK CDKN1B TAOK2 DGKE PLK1 PRKACB CDK6 MAPKAPK3 STK4 SPHK1 PDK2 HK1 LMTK1 PNCK PFKP TAOK1 EPHB4 TLK2 FGFR2 PRKD1 DGKG CLK4 EPHB6 MTOR TRMT2A CDADC1 SGK2 PEG3 TRPM7 TGFBR1 PRKCB UCKL1 MARK3 NME4 MINK1 PRKAR1A AURKB LMTK2 DGKA PBK TXK HIPK1 GNE ARAF NRBP1 MYO3A PCK2 TEK TRIO ACVR1C ROPN1L DGKI AMHR2 CARD11 CDKN1A TLK1 MAP2K7 ADK GRK3 PALS1 MKNK2 PINK1 TYK2 STYK1 MAGI1 TWF2 CSNK2A2 CDK8 MAGI2 UHMK1 LATS2 GSK3A PI4KB PRKAB2 RPS6KC1 MYLK2 GRK5 TSSK3 CDK13 CSNK1G1 XYLB MOS DBF4 SMG1 SLK TRPM6 CSNK1G3 PIK3R5 BMPR1B AK3 MAPK10 EEF2K RPS6KA1 GIT1 CSK RPS6KA5 TNNI3K IPMK PRKCZ EIF2AK4 CAMK1D BRDT RIOK3 KALRN ETNK1 LIMK1 EPHA4 PIP4K2C GSK3B ZAP70 DCLK2 CDK18 CDKL3 MAPK9 PANK2 JAK2 STK38 RPS6KB1 COQ8A DGUOK VRK2 FGFR4 DOK1 DSTYK DGKB PIP5KL1 RSPO3 PIK3CB PFKFB4 FGR GRK2 HSPB8 DMPK BCR COASY WNK4 PTK6 BRSK2 PAK5 NMRK1 NCK1 ERBB2 AK1 MEX3B MAST1 MYLK4 RPS6KL1 MERTK ERN1 NME8 MAP4K5 RYK CASK MAPK3 HKDC1 PRPS1 PDK1 IKBKE IP6K3 CHEK2 IRAK4 UCK1 CDK4 FES ACVRL1 DYRK4 IKBKG DGKZ MLKL WEE1 WNK1 HIPK3 ITPKB DLG2 PDIK1L MPP4 PRKAG3 STK36 BLK MAP4K3 SHPK NUAK1 PIK3CD PRKX MASTL TMEM134 PIK3R1 LYN CAB39L MAP3K13 MET STK33 PANK3 SRMS TP53RK TPK1 JAK1 RIOK1 ATP23 CIT TSKS CNKSR3 GCK PIK3R4 PKN2 SHC1 SCYL3 ADCK2 THNSL1 SYK KSR1 MAPKAPK2 CSN2 MAP2K2 UCK2 PTK2 GRK6 NTRK3 CRIM1 CRKL AXL MAP3K6 MATK CEP43 MAPK15 GALK2 RIPK3 ACVR1B MKNK1 MAPK6 CDK2 MAPK11 CDK7 EPHA5 ALK MPP3 TSSK4 CDKL2 IRAK2 PPIP5K2 CSF1R ITPKC AKT3 LATS1 CKM PDGFRB CAMK2A HASPIN MAPK8 TSSK6 PACSIN1 ADCK1 SRPK3 EXOSC10 TBK1 ROCK2 GAK AKT1 OXSR1 MAPKAPK5 MAP2K1 EGFR NME1 PRKAB1 RPS6KB2 AURKC PRKAG1 IPPK NLK MAST3 PTK7 PRKG1 CAMK2N1 CSNK2A1 NEK5 TNK1 MAP3K4 ALDH18A1 RPS6KA4 STK35 NMRK2 CDK19 CMPK1 MAPK7 TRIB3 GRK4 PSTK CKS1B PAK3 OBSCN MAP3K9 PIKFYVE STK11 WEE2 TGFBR3 GDPD4 NUAK2 PRKD3 MAP3K14 PFKFB1 DAPK2 BRSK1 ADCK5 CDKL4 ULK2 BMX CAMK1 CLK1 DYRK2 GUCY2F WHR1 CERK INSRR PIK3C2A TESK1 TTBK1 CDK5 EFNA5 BRD3 CDC42BPG HUNK SIK3 PIM1 ADPGK TK2 PRP4K ATM PRKCQ EPHA2 STRADB HUS1 RET TTK INSR MAP3K3 MAK FCSK CAMK2B CPNE3 PIK3R3 RFK JAK3 STK10 BUB1B GK PASK FN3K PLK2 IKBKB CLK3 CAMK2D LMTK3 SBK1 NADK MAP4K4 CERT1 MAPK12 GUK1 EPHA8 NEK1 NME5 LIMK2 EPHB2 STK32C EPHB1 PI4K2B NTRK2 DAPK3 EPHA7 RPS6KA6 PRPS1L1 PAK6 BCKDK PI4K2A SGK1 CDK20 PRKCI RIOK2 TTN PDXK FLT1 MAPK13 STK31 BUB1 MAP4K2 AK4 TEC MAP3K1 ULK4 DYRK1A RPS6KA3 CDK17 PXK CAMKV EPHA6 EIF2AK3 CDK14 EIF2AK2 NPRL2 EPHB3 CKB STK38L PHKB FN3KRP ROS1 ATR EFNA2 NEK8 PRKAR1B AGK STK25 PIP5K1C TTBK2 ACVR2A PAK4 CSNK2B PNKP PDGFRL CSNK1D IRAK3 HCK RPS6KA2 MELK PKN1 CDC42BPB NCK2 NME3 DGKK MAP3K11 MAP4K1 FRK KSR2 LCK FASTK ACVR1 EIF2AK1 CDK5R1 PIK3C2B TBCK CSNK1G2 GOLGA5 PKMYT1 TAOK3 PRKAA1 CDK11A SRC BMP2K FXN MAST2 PANK4 YES1 PRAG1 PKDCC MAPK4 PRKD2 DDR2 HK2 ALPK3 MAST4 STK24 GK5 AK8 AURKA TJP2 MAP3K10 NEK2 ROR2 IRAK1 ALPK1 LAT PRKAG2 VRK3 SKAP1 DTYMK DCLK3 OXSM TGFBR2 MST1R DCK CHUK ABL1 ERBB4 N4BP2 FLT3 PIP5K1B MAGI3 TSSK2 HIPK4 MAP3K2 PANK1 EPHA1 SPEG TYRO3 TRAT1 PIP4K2B MAP3K19 TEX14 TIE1 TNK2 MYO3B PCK1 CSNK1A1 EFNA4 EFNB3 DGKD FZR1 PHKG1 TRIB1 GRK1 KDR NEK7 DYRK3 CCNB1 ERBB3 LRRK2 CDK9 CHEK1 ALPK2 COQ8B MAP2K4 GUCY2C RIPK4 GUCY2D ILK DLG3 BRD2 ITPK1 MUSK ABL2 BAIAP2 PDK3 CHKB MARK1 GLYCTK TKFC CAMK4 NME7 LRRK1 CHKA CDC42BPA MAPK14 MAP2K3 CAMKK1 PIK3C3 ATRIP NAGK NME6 MARK2 PRKCD CAMK1G NDRG1 PTK2B BMPR2 PIK3CG NUCKS1 PAK2 NME2 MVK SCYL1 AK7 FGFR3 STK16 MAP2K6 NEK3 GK2 PHKA1 PI4KA CLK2 PAK1 FGFR1 NEK9 CDK1 RBKS PIP5K1A PDGFRA RIPK1 SNRK MAPK1 SRP72 CCNK BTK PGK1 PRKAR2A TNIK STK32A AK2 DGKQ DLG4 MARK4 STRADA ACVR2B CAMKK2 VRK1 IP6K2 PLK4 TESK2 FYN PDPK1 IP6K1 KHK ETNK2 CILK1 PHKG2 SIK2 CDK10 PMVK PFKFB3 FER DLG1 PRKG2 CKMT2 CMPK2 SRPK1 CDKL1 STK3 CAMK2G MPP1 ITK MAP3K5 WNK2 TK1 KCTD20 CDKL5 PRKAR2B PIK3CA STK40 SPHK2 MPP2 WNK3 NEK11 PRKCG EPHA3 HK3 MAP3K8 PIM3 NTRK1 ITPKA PRKACA PIK3R2 PIK3C2G RIPK2 HIPK2 NRP2 ROCK1 STK39 STK17B CKS2 MYLK NEK6 ULK3 CDK15 ERN2 PKLR CSNK1E CDK12 PGK2 PRPS2 PKM AAK1 SRPK2 DGKH PIK3R6 PFKM PRKDC PHKA2 PRKCA MYLK3 ANKK1 PSKH1 RAF1 DYRK1B DDR1 ULK1 CDK16 PFKL
